Source: Rummagene, which extracts columns of genes from supplementary tables. Genes are given as human symbols even where the study used another organism, and not in the table's order.

Genes (48): A2M, ABCB9, AFM, AGT, ALB, APOA4, APOC1, APOC3, APOD, APOE, AQR, AZGP1, C1QB, C1S, C4BPA, C5, C6, C9, CFH, CFI, CPN2, CRP, DCDC1, F10, F2, FCN2, FGG, GPX3, HBB, HP, HPX, HRG, ITIH4, KRT1, KRT10, LBP, LGALS3BP, LPA, LRG1, LUM, MBL2, ORM1, SERPINA1, SERPINA3, SERPINF1, SERPING1, TF, VWF
Column: mmc4.xlsx-Sheet1-Symbol; mmc4.xlsx-Sheet1-Gene_ID
Caption: Multimedia component 4

Genes (66): A1BG, A2M, ABCB9, AFM, AGT, ALB, APOA4, APOC1, APOC3, APOD, APOE, AQR, AZGP1, C1QB, C1S, C4BPA, C5, C6, C9, CFH, CFI, CP, CPN2, CRP, DCDC1, DEFA3, F10, F13A1, F2, FCN2, FGG, GC, GPLD1, GPX3, HBB, HBD, HP, HPX, HRG, HYDIN, IGLL5, ITIH2, ITIH3, ITIH4, JCHAIN, KRT1, KRT10, KRT9, LBP, LGALS3BP, LOC102724971, LPA, LRG1, LUM, MBL2, ORM1, ORM2, PROS1, SAA1, SERPINA1, SERPINA3, SERPINF1, SERPING1, TF, TMEM198, VWF
Column: mmc1.xlsx-differential-regulated-protein_name
Caption: Multimedia component 1

Genes (51): A2M, ABCB9, AGT, APOC1, APOC3, APOD, APOE, AQR, AZGP1, C1QB, C4BPA, C5, C6, C9, CFI, CP, CPN2, CRP, DCDC1, DEFA3, F10, F13A1, FCN2, FGG, GPX3, HBB, HBD, HP, HPX, IGLL5, ITIH3, ITIH4, JCHAIN, KRT1, KRT10, KRT9, LBP, LGALS3BP, LOC102724971, LPA, LRG1, MBL2, ORM1, ORM2, PROS1, SAA1, SERPINA1, SERPINA3, SERPINF1, SERPING1, VWF
Column: mmc1.xlsx-up-regulated-protein_name
Caption: Multimedia component 1

Genes (71): A1BG, A2M, ABCB9, AFM, AGT, ALB, APOA4, APOB, APOC1, APOC3, APOD, APOE, AQR, AZGP1, C1S, C3, C4A, C4BPA, C5, C6, C7, C9, CD5L, CFH, CFI, CP, CPN2, CRP, DCDC1, DEFA3, F10, F13A1, F2, FCN2, FGG, GC, GPLD1, GPX3, HBB, HBD, HP, HPX, HRG, HYDIN, IGLL5, ITIH2, ITIH3, ITIH4, JCHAIN, KRT1, KRT10, KRT9, LBP, LGALS3BP, LOC102724971, LPA, LRG1, LUM, MBL2, ORM1, ORM2, PON1, PROS1, SAA1, SERPINA1, SERPINA3, SERPINF1, SERPING1, TF, TMEM198, VWF
Column: mmc3.xlsx-common_protein_genes-Exosome
Caption: Multimedia component 3

Genes (49): ATN1, CCR1, CCR2, CCR3, CCR5, CCR6, CCR7, CD1C, CD40, CD80, CD86, CX3CR1, CXCR1, CXCR4, EPSTI1, FCGR1A, GZMB, HMGB1, IDO1, IFI27, IFI44, IFI6, IFNA1, IFNA13, IFNAR1, IL10, IRF3, IRF4, IRF7, IRF8, ISG15, ISG20, LAMP3, LY6E, MX1, NRP1, PTPN6, STAT1, STAT3, TAP1, TGFB1, THBD, TLR3, TLR7, TLR8, TLR9, TNF, TYROBP, XCR1
Column: mmc3.xlsx-common_protein_genes-dendritic_cells
Caption: Multimedia component 3

Genes (53): APOL6, BIRC3, C3, CA2, CCR1, CERK, CHN2, CXCL10, CXCL11, DAB2, FAS, GAS7, HESX1, HEXB, HLA-A, HLA-E, HNMT, IFI16, IFI27, IFI35, IFI44, IFI44L, IFI6, IFIH1, IFIT1, IFIT2, IFIT3, IFIT5, IFITM1, IFITM2, IFITM3, IFNGR2, IL15, IL15RA, IL1RN, IRF1, IRF7, LTA4H, MS4A4A, MS4A6A, OAS2, OASL, PFKP, PSMB9, PSME2, SLC2A6, SLC31A2, SLC38A6, TGFBI, TGFBR2, TLR5, VCAN, XAF1
Column: mmc3.xlsx-common_protein_genes-macrophagy
Caption: Multimedia component 3

Paper: PMC9937897
